Paper: PMC10602793
Source: Rummagene, which extracts columns of genes from supplementary tables. Genes are given as human symbols even where the study used another organism, and not in the table's order.

Column: JGP_202313423_TableS2.docx-0-Kx
Genes (7): KRT1 KRT10 KRT3 KRT4 KRT5 KRT7 KRT9

Column: JGP_202313423_TableS3.docx-0-Kx
Genes (10): KRT1 KRT10 KRT14 KRT15 KRT16 KRT3 KRT4 KRT5 KRT7 KRT9

Column: JGP_202313423_TableS3.docx-0-Kx_1
Genes (11): KRT17 KRT18 KRT19 KRT20 KRT23 KRT24 KRT25 KRT26 KRT27 KRT31 KRT32

Column: JGP_202313423_TableS4.docx-0-Kx
Genes (14): KRT1 KRT10 KRT14 KRT15 KRT16 KRT17 KRT18 KRT19 KRT20 KRT3 KRT4 KRT5 KRT7 KRT9

Column: JGP_202313423_TableS4.docx-0-Kx_1
Genes (13): KRT23 KRT24 KRT25 KRT26 KRT27 KRT31 KRT32 KRT34 KRT36 KRT37 KRT38 KRT39 KRT40
